Paper: PMC4694854
Gene lists read by software from the paper's tables and supplementary files (Rummagene). Names were converted to human gene symbols, whatever the organism studied; row order is not kept.

Column: oncotarget-06-25619-s003.xls-ion_ampliseq_cancer_panel_mutat-Gene
Caption: to assay 2, 855 mutations in 50 commonly mutated oncogenes and tumor suppressor genes (**Supplementary Table 2**)
Genes (46): ABL1 AKT1 ALK APC ATM BRAF CDH1 CDKN2A CSF1R CTNNB1 EGFR ERBB2 ERBB4 FBXW7 FGFR1 FGFR2 FGFR3 FLT3 GNAS HNF1A HRAS IDH1 JAK2 JAK3 KDR KIT KRAS MET MLH1 MPL NOTCH1 NPM1 NRAS PDGFRA PIK3CA PTEN PTPN11 RB1 RET SMAD4 SMARCB1 SMO SRC STK11 TP53 VHL

Column: oncotarget-06-25619-s004.xlsx-Variants-Unnamed_0
Caption: the primary tumor (P0), P1 cells, P2 cells, and PDXs derived from P2 cells (**Supplementary Table 3**)
Genes (32): ABL1 ADAMTS2 APC ATM BDKRB2 BRAF CDKN2B CSF1R ERBB4 FBXW7 FGFR1 FGFR3 FLT3 HRAS IDH2 KDR KIT KRAS NOTCH1 NRAS PDGFRA PIK3CA PTEN RB1 RET SMAD4 SMARCB1 SMO STK11 TP53 VHL ZHX2

Column: oncotarget-06-25619-s004.xlsx-Variants-Unnamed_103
Caption: the primary tumor (P0), P1 cells, P2 cells, and PDXs derived from P2 cells (**Supplementary Table 3**)
Genes (7): APC KDR PTEN RET STK11 TP53 VHL

Column: oncotarget-06-25619-s004.xlsx-Variants-Unnamed_126
Caption: the primary tumor (P0), P1 cells, P2 cells, and PDXs derived from P2 cells (**Supplementary Table 3**)
Genes (13): APC BDKRB2 CSF1R FBXW7 FGFR3 FLT3 KDR PDGFRA PIK3CA RET SMARCB1 STK11 TP53

Column: oncotarget-06-25619-s004.xlsx-Variants-Unnamed_150
Caption: the primary tumor (P0), P1 cells, P2 cells, and PDXs derived from P2 cells (**Supplementary Table 3**)
Genes (29): ABL1 ADAMTS2 APC ATM BRAF CDKN2B CSF1R ERBB4 FGFR1 FGFR3 FLT3 HRAS IDH2 KDR KIT KRAS NOTCH1 NRAS PDGFRA PIK3CA PTEN RB1 RET SMAD4 SMARCB1 SMO TP53 VHL ZHX2

Column: oncotarget-06-25619-s004.xlsx-Variants-Unnamed_151
Caption: the primary tumor (P0), P1 cells, P2 cells, and PDXs derived from P2 cells (**Supplementary Table 3**)
Genes (31): ABL1 ADAMTS2 APC ATM BDKRB2 BRAF CDKN2B CSF1R ERBB4 FGFR1 FGFR3 FLT3 HRAS IDH2 KDR KIT KRAS NOTCH1 NRAS PDGFRA PIK3CA PTEN RB1 RET SMAD4 SMARCB1 SMO STK11 TP53 VHL ZHX2

Column: oncotarget-06-25619-s004.xlsx-Variants-Unnamed_161
Caption: the primary tumor (P0), P1 cells, P2 cells, and PDXs derived from P2 cells (**Supplementary Table 3**)
Genes (9): CSF1R FGFR3 KIT KRAS NOTCH1 RB1 SMAD4 SMARCB1 SMO

Column: oncotarget-06-25619-s004.xlsx-Variants-Unnamed_196; oncotarget-06-25619-s004.xlsx-Variants-Unnamed_247
Caption: the primary tumor (P0), P1 cells, P2 cells, and PDXs derived from P2 cells (**Supplementary Table 3**)
Genes (12): APC BDKRB2 FBXW7 FGFR1 KDR KIT NOTCH1 PIK3CA RB1 SMAD4 TP53 VHL
